Paper: PMC2034371
Gene lists read by software from the paper's tables and supplementary files (Rummagene). Names were converted to human gene symbols, whatever the organism studied; row order is not kept.

Column: 1475-2867-7-14-S3.xls-Sheet1-Unnamed_2
Caption: Expression profiling of 14,500 transcripts with known gene function was performed using the Affymetrix U1**3**  Additional file 3Expression fold change as detected in the Affy experiments for U2OS (U2OS1 and 2). All listed genes had change p-value < 0.0025 in the duplicate experiments. FC = fold change. I = increase  Click here for file
Genes (75): AKIRIN1 APRT ARC ARPC4 BCL2L1 BHLHE40 BOP1 CCND1 CDC42EP1 CDV3 CKB CLDND1 CNN1 CTAG1B DUSP3 EIF3B EXOSC4 EZR FADS3 FARSA FYN GABARAPL1 GADD45A GAGE8 GPNMB GPX3 GRINA H2AC18 HLA-C HLA-G HMGA1 HSPA9 ICAM2 ID2 IGFBP6 ISG15 JMJD6 KRT17 KRT18 KRT8 LAPTM5 LY6E MAP2K3 MAPKAPK3 MCAM MRPL12 MRPS12 MYDGF NEU1 NFKBIA NKIRAS2 OLR1 PAWR PDCD5 PDLIM4 PPIF PSG5 PTPRF PUS1 RAC2 RIPOR1 RRP9 SLC52A2 SLC6A8 SPANXC SRM TGM2 TNFAIP3 TPD52L2 TXNRD2 UBE2S VARS1 WBP2 YKT6 ZNF593

Column: 1475-2867-7-14-S5.doc-0-Gene
Caption: TRIzol reagent method. 1 ml of TRIzol (Invitrogen, Osaka, Japan) was used for every **5**  Additional file 5Additional methodology. Detailed description of the methods and materials used in the experimental approach  Click here for file
Genes (6): GADD45A HSPA9 NFKBIA PAWR PDCD5 TNFAIP3

Column: 1475-2867-7-14.nxml--Gene_Symbol
Caption: Expression profiling of **1**  Genes up-regulated (p < 0.0025 and ≥2 fold-change) after decitabine treatment identified using AffyChipFAM65AGADD45AGAGE4HSPA9BIGFBP6IMP-3NFKBIAPAWRPDCD5PSG5RAC2TGM2TNFAIP3
Genes (12): GADD45A GAGE4 HSPA9 IGFBP6 NFKBIA PAWR PDCD5 PSG5 RAC2 RIPOR1 TGM2 TNFAIP3
